Paper: PMC11257629 (part 1 of 4)
Source: Rummagene, which extracts columns of genes from supplementary tables. Genes are given as human symbols even where the study used another organism, and not in the table's order.

Column: media-3.xls-Dong_et_al_2023-Comparision_of_METTL3_KD_DEG_with_Dong_et_al_GRGs
Genes (107): KIF5C PAFAH1B3 SYCP3 NRGN C1GALT1C1 YY2 TRIM36 BMP8B OAZ2 TRAF1 PCK2 MAMSTR LGALS2 BNIP3 PDZK1 DLC1 RND1 IL15 GATA4 IMMP2L PTGDS HSD11B1 IMPA1 PML IFT25 CD164L2 ABRACL HOXA1 IFT140 MOSPD1 MATCAP1 ESRRB MSANTD2 CDKN2D ICAM1 HAGHL SDC4 LMTK3 TRIM69 LCMT1 SIPA1 NIM1K RGS16 SPA17 AOC3 YJU2B H3C3 ZNF10 HRC ZNF578 MOG SMOC1 KLK10 TRMT9B ZNF267 MRGPRX1 NFATC1 ARHGAP8 IL1RN TUBB4A ZNF615 SERPINI1 S100A10 IMPG1 ACKR4 PCBP4 COL15A1 SLC36A4 ZNF529 RAPGEFL1 SLAMF7 KCNN3 OTUD5 INAFM1 OTOG RAB24 PATL2 TMEM160 CXCL10 ECHDC2 ZNF329 COX7B2 ZNF728 CCDC167 AARSD1 KLF12 NRCAM TRPV1 RHOF CCDC146 DES SPINK4 GRIN2C ZNF300 OR2H2 PJVK ATG10 PERM1 PIM2 VGF RAB44 ULBP1 BAD TEX29 CUTC CKS2 SLC12A3

Column: media-3.xls-Dong_et_al_2023-Unnamed_2
Genes (149): SHISA9 MAN1A1 RASA1 UNC79 DCAF17 ZNF570 PTPRK SLC6A4 GBP2 CLEC2L CAMK2D NR2F2 DEPDC1B GPD1 SGPL1 FRMPD2 LAPTM5 FBXW11 ZBTB38 CPNE8 PACRGL MAGIX POU6F2 ITGB8 DMD SEMA5A OGFRL1 KPNA6 LIPG LTN1 PXYLP1 ZNF398 ARID2 AMER1 GLDN TP53 PLA2G5 LIN7A SLC23A1 AKT3 MUCL1 KCNMB2 SEMA4A SERPINE1 SCIN SPDYA ZNF697 FOXB1 CAPN8 DBNDD2 E2F8 PAK3 SP6 CTSD DSG3 FAM91A1 SLCO2B1 LATS1 TMEM47 USH2A KCTD3 PRNP NODAL FOXO3 TCTN1 ARMCX1 PHACTR4 GMCL1 VEZF1 ECM2 TTC7B CD109 SMARCAD1 ZNF81 VIPAS39 TBX3 STK4 PRKG1 LRP5 TGFBI SMTNL2 IVL LPIN2 TGM5 ZNF689 SLC38A9 FYCO1 SERTAD4 INPP4B SLC40A1 SLC49A4 FAABTP ATG2A HHAT NF2 TET2 COL21A1 MED13L MICALL2 ITGA11 EPHB4 CSNK2A2 CEBPA PEX11G KIAA0319 ST8SIA4 MREG ST3GAL1 PCDHGC4 PTPN14 NCALD PCED1A HLTF ARSG ACMSD OTUD4 MIMS2 ZC3H6 CTNND1 AJUBA HIVEP1 SVIL YOD1 SOCS4 GCM1 UBALD2 DPYSL3 COL5A2 SERINC3 COBLL1 CLMP GNS GAPVD1 PIK3C2G VWCE CEBPB PTCHD1 GNG12 FAP ADNP FBXO34 PLEKHM3 SBF2 RAB3B CABLES2 TIGD4 GREB1L ERP27 SH3BGRL2

Column: media-3.xls-Shimizu_et_al_2023-PNAS_2023_STB_Hub
Genes (54): CHAMP1 ADNP ZNF544 GTF2B ZNF217 TFEB FOXO4 ZNF518A ESRRG MBD2 BACH1 TP53 MSX2 FOXO6 E2F5 ZNF76 ZNF384 TEAD1 SP6 CEBPA KLF4 ZNF263 ZNF33A ZNF672 GRHL2 PHF20 SETDB1 GRHL1 PA2G4 ZNF750 KLF16 GRHL3 TEAD3 GCM1 CREB3 KLF5 ZNF354B THAP11 OVOL1 NR6A1 AHR NPAS2 FOXI3 DNMT1 ELF4 STAT6 KLF8 CEBPD CEBPB SALL4 DLX3 SMAD5 IRF9 IRF6

Column: media-3.xls-Shimizu_et_al_2023-METTL3KDUP_common
Genes (18): GRHL2 OVOL1 KLF4 SMAD5 E2F5 TP53 CEBPA ZNF750 SALL4 BACH1 ADNP TEAD1 SP6 STAT6 ESRRG GCM1 IRF6 CEBPB

Column: media-5.xls-METTL3KD_hommer_annot-Gene_Alias
Genes (1253): RBBP7 ANAPC15 GNS PCGF6 CHD3 SCAF11 CDK1 RPS7 ATRX PERM1 PRG4 EIF4E2 RRH LARP1 YTHDC1 AMOTL1 PURG CD63 COX20 EPB41L2 ARL11 NUPR1 CCT2 FIGNL2 QPRT PIK3C2A NPM3 GOPC CDK11B IQGAP1 OPHN1 SGSM3 NDUFS5 DPF3 TRPM4 SERPINE1 EXOC6B CSPP1 CEP85 RAD23A NANOG CSNK1A1 KCTD20 LDHB PCM1 FGF23 EPHX3 SLC25A18 IFT38 AHI1 XPA AKAP13 UBXN1 ZNF462 RAPGEF2 EIF5B CCDC25 BBLN QTRT2 C19orf53 MPHOSPH10 SRR PPME1 CDC37L1 ABCB4 MYO10 KLF6 HNRNPH2 RBM44 TPR DBI CHMP3 PRPF31 MED13 LDLR PAAF1 SP100 RND3 SPAG9 TSSK6 WNT7A FBLN5 TMED9 PIP4K2B IARS1 EIF4EBP3 TMED6 ARF6 ST14 CDH24 SEMA6D HMGB1 STS CTNNAL1 SLC38A2 THSD4 STC2 RRP15 TUBA1A MYH10 WDR70 ABCG2 RRM1 TARDBP ITPKA FLACC1 PROX2 EIF2S1 SUB1 GJA10 DICER1 TAF7L RBM17 RAB13 CDC40 SLC6A4 SETD7 EBPL FRAT2 MAGOHB APEX1 HSD17B1 SMARCA2 RIF1 CRYBA1 GMPS CBX3 C1orf35 GSPT1 STAU1 CD74 SRRM2 RPS6 SMARCE1 AKAP12 SPMIP10 SLC66A3 NARS1 ZBTB10 ITSN2 LSM14B HSP90AA1 CEP55 HNRNPDL XRN2 ZBED6 TMEM60 RMDN3 HMGB2 WDSUB1 VAMP8 BAZ2A LOXL4 GPS2 KLRG2 SARS1 TPD52 CWC27 RBM39 AEBP2 MIS12 NOB1 ZNF91 BOD1L1 DIP2A MFAP1 MRPS18C YTHDF3 CCNB2 RAB28 LRRC42 DMD HNRNPD MYL6 THOC2 TANK ABCF3 PBDC1 GFM2 KNL1 MAP2K1 SUDS3 DHRS11 AKAP1 ANP32B FGF16 CEACAM19 FBL ABCF1 TSC22D1 CCDC88C SAFB2 BPTF FRMD6 TRA2B CD2BP2 RAP2A AKAP8L BECN1 ANKRD40CL EIF4G1 SRPK2 RPL41 SLC22A13 CFL2 PSMC3IP C17orf107 PUS7 SFPQ MAD1L1 IL36R TPX2 IPO8 ABLIM2 SLC39A10 BCLAF1 CHD6 SAFB DYNLL2 PHLDB3 MDM4 SIL1 MTERF1 CCDC14 COQ5 CCDC17 TLK1 WTIP MACF1 ARMC8 CTSV EBLN2 ANAPC5 FEM1A PPFIBP2 PLCG1 KCTD3 RERE MEN1 R3HCC1 CLEC16A CALM1 PABPN1 DNMT3A PSMD6 CCDC157 H4C16 VPS4B NEXN HYKK RNF214 NET1 MYL12B GTF3C3 WSB2 ISCU LYSMD3 ITGAE ASCC3 C17orf58 CNTF TES SH2D4A CDYL CD24 TFDP1 NUDT1 VPS26A TBCA CEBPZOS ZNF83 C12orf56 ZZZ3 GADD45A CD53 ENPP5 HAT1 CDKN1B SRRM1 HNRNPA2B1 HMGN5 DYNC1I2 TMEM242 RP9 CWF19L1 UNC45B ZCCHC7 CACYBP DMRTA2 NUCLEOLIN SCML4 DNALI1 ZNF565 GPX1 TRIP11 SNX14 SP6 SRSF11 ZNF267 PRDM2 AGO3 RRS1 TTC1 PSMC5 REEP5 RPL14 TPT1 ZNF326 DLX3 PITPNB CPZ RTN4 SVIP ZNF813 TOR1AIP2 NUFIP1 TACR2 TIMM8B C8orf76 PMVK CNOT12 UBE2Q2 MUC13 ELF5 TUBB4B TCERG1 FRMD4A PSEN1 S100PBP RWDD1 NKAP CHMP4B NACA NCBP3 MDP1 NEDD9 EIF2B5 NDEL1 CCNI2 MAGI3 TJP1 KCNS2 SURF2 NAXE DHX16 PTPN6 UBAP2 YBX3 HNRNPF RETREG1 L3MBTL3 CHD8 SLC6A13 CYCS RASGEF1C OPN1SW EIF2S3B EBAG9 SCAF1 DDX27 U2SURP CLINT1 ZNF468 FLII CRB3 SNRNP48 MYO6 BAZ1B PAWR ASH2L CRK KIF11 PPP1R1C TAX1BP1 RGS10 CRTC3 HSPA2 EGR1 GAL3ST1 SLC1A3 HSD17B12 EML6 MYH9 DDX18 FZD9 RAD52 GNAS TMEM18 ACTR6 DIABLO RRP8 SERPINC1 AP1M1 TRIM44 KIF3B RBM33 CALU EID3 GPR25 ASNS DDX6 PCYT1A FOSB NVL ENSA KIF2A VIRMA THOC1 PRRT2 RPS14 MAPK8IP2 SENP6 UBN1 ZBTB4 ITIH5 PSPC1 MSH6 RPL6 C1orf115 PRRG3 ABHD2 CHKA LRMDA LBR ANP32E PPP1R15B UTP3 GCNT2 TINAG SERTAD2 MOCS2 REP15 CENPB CLNS1A RBM15B MRPS25 PALM3 HSH2D PHF14 ZNHIT6 TUBA1C YJU2 RBM27 ENPEP EIF2AK4 ST3GAL1 GBP3 ATXN2 NUDT4 CSTPP1 CACNG1 MAGOH DDX47 KRR1 TMEM267 PSMD7 CUL4B MLH1 RBM23 CWC22 TAF11 FNBP4 PPP2R2A SRSF3 CHD5 RNF19A CCSER1 BIRC3 AMER1 CTNND1 ROCK1 INTS13 LRIF1 TMX4 C1orf216 ZBED8 ZNF567 KIAA0040 TPST2 GOLT1A RIOK3 RAB1A RAB11FIP1 SLC51A RPS4X AMN SETSIP FICD HNRNPA3 ZNF28 TACSTD2 STX10 DDX3X NUDCD3 EIF3J PEX14 NMT1 ZBTB22 PRPF40A PDHB GPR135 S100A14 ARMC9 PTAFR SPTAN1 GATA2 ATF3 BRD2 FOS ITPRIPL2 ATP5F1B CCDC169 MRPL24 RNF157 DDX1 ARLN HNRNPA1 SUMO4 TOP1 BDP1 SF3A3 DLG2 GOLGA3 C6orf132 EMC2 HMGN1 MNMIP1 LAMC2 XBP1 NCR3LG1 QSER1 CCDC138 CNDP2 CCN1 ZNF768 NRAS FOXJ2 MATCAP2 TNNT1 HPRT1 DHX15 URI1 FAU KIF3C TGS1 ZFP36L1 NBPF9 RPS24 TMTC3 TUBB2B PCF11 HIP1R CCDC59 CLSPN PFDN1 PSME3IP1 EGLN3 CSRP1 FEN1 SPECC1 CALCOCO2 OSER1 HDDC2 SLC39A5 NLRP2 PRRC2C NCOA4 ZSWIM9 WBP11 POLR2F TACO1 KRT8 IZUMO4 RRBP1 CENPF TMEM81 UACA SET FBXW7 KLHDC2 PSME1 VTI1B SHC4 TTC23L NUCB2 SCAPER CHML MDM2 IL6ST ASMT PROS1 MCFD2 HAPLN3 FAM209A PAPOLA MRPS9 SLC12A9 NIPBL ZBED1 TUBB6 ZCCHC9 PPP1R27 STK38 YBX1 MAP7D3 KCNJ13 APOBR TOP2A KANK1 YPEL5 CARMIL1 LYAR SLC2A1 MRPS5 TZMP1 SCAND1 ARL4C ATP6V1D STRIP2 SPTLC1 SPC24 MESD URAD THOC5 LTB4R2 RCC2 LTV1 RIPK1 HCLS1 ZNF492 SEC11C SUPT6H CMPK1 RNF40 FXR1 CMTM4 INSIG1 RFPL1 EME1 NAP1L4 ANKS1A DDX10 RASA2 RABEP1 SMIM8 STRN4 JCAD CHMP1B KPNA2 GINS2 AURKA UBA3 GPHB5 UQCRB SEMA4A DBN1 KMT2E CAND1 MED4 FAM133B DDX23 PTTG1IP DDX5 ERP29 SMN1 WAPL POLB CEP120 PHF23 MCM3 PSMC1 TRIM55 NSD3 NDUFAF1 ITGB1BP2 HYPK SELENOS ZBED8L BCAT1 CTSL ELOF1 SEPTIN7 CTRC PJA2 UQCC6 UPF2 BRD7 DDX24 HSPH1 RSRC2 HMGCS1 SUPT5H YLPM1 MAN2C1 PPP1R7 ARPP19 PHF1 DDX21 APH1B MYL12A SOD1 KCTD2 MRPS10 PRPF6 PSMA4 SF3B1 PPP1R12A TMEM14C BASP1 TRAP1 AATF RDX NDUFA1 LRSAM1 METTL21A VN1R5 CALHM2 MICOS13 C6 DNAJC2 INAFM1 PCBD2 CBX1 BTBD16 VEGFA AOX1 EIF2S2 MAP7 STK17A ADAMTS1 MAP3K4 PSMD4 SLC39A7 ZSCAN21 ARL6IP4 NUAK1 PHLDA1 BRDT LRP2 PBLD RASSF8 SLC25A17 PLEKHG7 PRRG4 VARS1 ZC3H13 FABP3 TCEAL8 RPAIN DYSF ACIN1 ERC1 HSD17B4 NUCKS1 STPG4 LEP AHNAK SLIRP C7orf57 TBX3 MIIP ITSN1 SAMD14 ADCY10 FUS KIF21A ZC3H18 SSR1 DLD TNS2 GOLM2 ZBTB17 SNU13 TAF13 CCNI CTDSPL2 PPM1B GJA5 CD101 TCEAL9 PABPC1 PSIP1 NPIPA1 IL17C VCP CCDC97 TCEA1 PFDN4 FHL5 CTTN CWC15 INTS2 ZC3H15 FBXL20 FAM177A1 GRAMD2A NOM1 RAD23B SNX24 KIAA1217 DGAT2L6 POLR3D HSPB1 BRWD3 IRF5 SUSD1 SLC35A5 PPIG THUMPD3 OSBPL8 PWP1 HNRNPU EIF3G CC2D2B NEK1 AGBL3 ZC4H2 PRORP HDIP1 EZH2 SESN1 PLEKHA4 MAN1A2 HSPA8 DNAJC21 SSBP1 DHX29 SLC31A2 ZNFX1 KBTBD2 MTERF4 ATP5ME KTN1 SUPT7L OFD1 CBS UFM1 SDR39U1 GXYLT1 GRWD1 PNN CCND1 HTATSF1 BTF3L4 OTUD6B APP ENOSF1 KIFBP CLTC FEZ2 QTRT1 SMLR1 CYP51A1 IFT54 HSPD1 TXNL4B SMC2 USO1 TWSG1 EPB41L3 ARMCX3 PHIP MAPK6 FAM32A CLTRN HECTD1 UQCRHL SOX4 LARP1B TMCO1 C9orf152 ANKRD63 SLC2A3 SMAD2 TAF15 IWS1 MACO1 COTL1 PIK3R1 EPHX4 CFAP126 MCM5 LLPH RPN1 SNRPE ARGLU1 DCUN1D5 HELLS MIA3 COPB1 ZNF609 LAS1L COX6C CCDC82 SPG21 FUBP1 SETD2 SUPT16H KIF3A TLE2 EOMES RBM34 ZFC3H1 NDUFC1 SNX3 POLE3 VWA8 TIMELESS TRMT10C RTF1 GPR3 ZBTB7C ABCD3 PSPN PCBP2 MORF4L2 FKBP8 RBM28 TOMM20L GDF11 CATSPERG HERPUD2 SPMIP6 SLMAP FAM107B ATP5PO SREK1 HEXIM1 FGF1 ARHGAP11A SEC62 DNAJB6 MMP14 CD274 MIER1 NMD3 ATP5F1A GSK3B CHAF1A RNF168 KHDRBS1 SAP30BP JDP2 ZSCAN29 TCAF2 RNF8 PARD3 CFAP298 MKI67 DYNC1H1 RAN CTR9 GHR PIK3CD HSPA1B ZNF622 ARFGAP3 SCNN1B DEPP1 CELSR2 PEG10 AP2B1 GAREM2 PIGV ZNF132 SRP19 CAMSAP2 STRADA FBLN2 CDKL2 REST RNF44 ESF1 ADGRL2 INCENP AK9 MAPKBP1 SLTM MAK16 MTREX PRP4K ALOX15 ARID3A SRPK1 GDI2 ZC2HC1B TMEM52B FAM50A TSLIG3A NAP1L1 HSPA4 OLA1 ANKRD26 FYRD1 RBBP6 PHAX EOGT TACC1 PHGDH F11R ZNF316 CLDN2 SF1 CDKAL1 ZNF600 GPR151 DDX42 AKAP8 NFE2L1 DVL2 HFM1 METAP2 SMARCA4 GPATCH11 PALM2AKAP2 TARS1 NPM1 H1-0 IQCK SQLE MISFA TBC1D14 POU5F2 CIRSR FMO1 SYF2 B3GNT5 SNRPD1 MYBBP1A PHF8 SLK MAML1 NRSN1 WARS2 TCEAL4 PURB USP35 ASPH MMP19 RCN1 TG LYRM2 ATP5IF1 USP8 CDH5 BLOC1S6 RBM26 SBDS TMEM191C RALB RDH11 ST13 HNRNPR GBP2 NANOS1 TPM4 PRPF38B VPS53 STAT3 RBMX2 PRKAR1A TMEM200B UPF3A BEX3 ZNF518A PHEX PTN MRFAP1 PABPC1L PAF1 DNAJA1 VPS33A AJAP1 SFN CHD1L CARTPT DNTTIP2 INTS10 VPS35L SEC63 NAT10 LGALS16 TMEM40 TNFRSF21 AXIN2 LRCH3 NCOA3 STAB1 CDCP1 OPTN PA2G4 ATP1A1 ZRSR2 BRF1 MORF4L1 ZBTB24 BRD9 DAAM1 TRIM21 PGF LHFPL2 SPOUT1 PRSS23 SMS CD2AP PARP1 LARS1 PEX19 ITM2C GPATCH2 PHF3 PUM3 ZNF688 GNA12 WAC KPNA1 ANXA2 KMT2B RMDN1 DKK3 RHOBTB2 WDR55 TENM3 VIP ZC3H6 DNAJA2 ZNF526 COX18 GATA3 TBCK PPID SPAG7 BAMBI LAG3 SNRPF PAIP2 BMS1 CALD1 VPS35 ARHGAP30 CDCA2 ZMAT2 SP9 ENY2 RTL5 RALBP1 SHTN1 GAS2L1 SPPL2A C22orf23 UPF3B USP16 DDX46 TNRC6A SETD5 RGMA CHAC1 RICTOR HMGXB4 B3GNT2 ARHGAP5 TUBA1B TNIP2 LHFPL6 NBPF14 TIMP3 DCTN1 SNRNP27 MAP7D1 DNAJB2 ADSS1 DHX36 ARHGAP45 PHACTR4 ASIP LDHA TMEM39B RB1CC1 RITA1 POLR3GL C1GALT1C1L CCDC34 HEATR9 PPM1M USP44 HMGB3 SHCBP1L RAPGEF6 EIF3CL CFDP1 YWHAE XPO1 UBE2K ORC6 LACC1 AJM1 OSGIN2 TPM3 RBM5 VHLL DEK RAP2B L1TD1 ANK1 MED19 SHISAL2B COQ3 TSACC MSN EVI5L CHLSN FBXO4 TXNDC2 XAGE2 TLN1 MEPE CCDC12 ODAD3 UBE2G2 C1orf52 CRYBG2 IRF7 MATR3 HRC PPP1R14A S100A13 SNRNP35 ANKRD40 OTUB2 SERBP1 LOC102724594 WDR1 ATP6V1E1 HSPA5 EEF1G ZNF513 PIK3IP1 NUP50 PPP1R15A CERS5 TYW1 RNMT UBE2E2 KCNE1 DYNC1LI1 ATF4 TRIM15 EHMT2 FDPS RAB10 SREK1IP1 HOXB6 MTFR2

Column: media-5.xls-METTL3KD_hommer_annot-Gene_Description
Genes (1192): CWC22 PTTG1IP PPP2R2A CMPK1 BRF1 DDX23 HNRNPDL DNTTIP2 F11R SDR39U1 PPP1R27 INTS2 ZNHIT6 PALM3 IRF5 RASSF8 RBM39 AKAP8L SERPINC1 THOC5 AP2B1 IL36R TINAG POLB CHD6 SNRNP35 TPM4 ZCCHC9 FEN1 TCEAL4 DNAJA2 SERTAD2 NAP1L4 ENY2 ARHGAP5 MAML1 XPA TES ROCK1 RNF8 STK38 SPMIP6 CCDC12 TCEAL8 SETD2 SVIP CD274 CD24 ZBTB4 GPR135 DDX46 PLCG1 SLC39A5 CEP85 CALD1 QSER1 RAB10 TWSG1 PAPOLA CYCS C22orf23 LAMC2 USP16 DVL2 CRTC3 KANK1 TANK VPS33A SFPQ SLC35A5 AOX1 CEBPZOS ANKRD40 HSD17B4 HNRNPA1 GOLGA3 ZBTB24 KIAA0040 EBLN2 SLC22A13 YLPM1 ANAPC15 NRAS TNRC6A CFAP298 PDHB KIAA1217 SF3B1 ATP6V1D OTUB2 TBC1D14 SLC1A3 SLC12A9 RNMT TBX3 CHKA PNN STAU1 HELLS RBM28 SHISAL2B PROX2 HNRNPU ARMCX3 TOP1 RAB28 CWC15 DMRTA2 ENSA SUPT7L GBP2 CHAC1 ST3GAL1 ZNF622 NUP50 MAP7D1 PALM2AKAP2 KMT2E UBE2E2 UTP3 BPTF SPTAN1 EPHX3 AMN SLC6A4 ZNF326 NEK1 MRPS18C SMARCE1 S100A14 SLC51A TMED6 PRPF31 TPX2 PHLDA1 B3GNT2 TZMP1 QTRT1 SETD5 RTL5 ITIH5 RNF44 GJA10 HMGB3 TAF13 DNMT3A SPAG9 KLHDC2 LAS1L GINS2 ATP6V1E1 GXYLT1 IWS1 SCML4 RBM33 ABCG2 NVL CERS5 RNF40 UQCRHL OSER1 DDX5 PFDN4 IL6ST MAP7D3 KMT2B FAM50A SMARCA4 VPS35L PSMC3IP AXIN2 POLR2F ZBED6 FXR1 ASH2L SUSD1 QPRT VTI1B ORC6 PHF1 HSD17B1 LDLR SNRNP27 PSPC1 CALM1 FSTL1 DHX29 SCAPER VPS35 HNRNPD YTHDF3 CLDN2 TMED9 SLC31A2 SLC39A7 ATXN2 VEGFA RRM1 ZNF267 MIS12 ISCU KIF11 CCDC59 RCC2 RSRC2 INSIG1 ANXA2 ITGAE SLC39A10 FAM32A MSANTD3-TMEFF1 MDP1 ZC3H13 TRIP11 DBN1 ESF1 KLF6 LAG3 YWHAE PHLDB3 RAPGEF6 SSR1 MOCS2 BMS1 HEATR9 SFN SPECC1 RIOK3 HPRT1 EMC2 KPNA2 HRC RDX HOXB6 METAP2 DHRS11 DIP2A NDUFC1 ODAD3 ARFGAP3 SLIRP EIF3J XRN2 ZCCHC7 C19orf53 SMIM8 EGR1 CBX3 MRPL24 PABPC1 MYH10 PRG4 GDI2 BOD1L1 ABCD3 RRP15 MAD1L1 CALU UBE2G2 MICOS13 KTN1 NDEL1 NDUFA1 SP9 SLTM ATRX MAN1A2 APH1B ZNF316 KIF21A XPO1 STK17A SEPTIN7 RND3 C6orf132 GNS CCNI2 CBS SAP30BP CLNS1A SOD1 UPF2 C6 FHL5 CENPB UBAP2 ATP5F1A SPMIP10 OPTN MDM2 TACO1 C17orf58 PPM1B LTV1 PPP1R12A METTL21A SPC24 C1GALT1C1L RPL14 FBXW7 AP1M1 LRIF1 TCEAL9 CTAGE4 CBX1 ANKRD63 DKK3 CNDP2 EIF2S2 VPS4B GRWD1 PURB SRP19 PIGV LYAR MCM5 SEMA4A WSB2 KRT8 MAGOH GHR DDX10 TARDBP SPPL2A PHGDH ZBED8L CDKN1B EEF1G FABP3 GPHB5 ZRSR2 RBM15B TIMM8B BTBD16 CDH24 FIGNL2 TACC1 IQCK BBLN PIK3C2A HOMEZ ITPRIPL2 TPR LHFPL2 TLE2 POLR3GL FUBP1 LDHA LRSAM1 STX10 PHF3 PSMC1 ZNF600 ASIP ITGB1BP2 RDH11 CCDC169 CHAF1A CCDC157 HSPH1 MYL12A MAK16 FGF1 C1orf216 ARL6IP4 TRIM44 ZZZ3 PAWR CELSR2 NCBP3 SREK1 CNTF PSMD4 C1orf35 MED13 SMN1 BRDT PA2G4 LYSMD3 SEC62 TNFRSF21 CCDC25 DBI CCDC17 CDH5 SMLR1 TRIM55 TBCK PARD3 LLPH HECTD1 APOBR HNRNPA2B1 AKAP8 RRH ANP32E UQCC6 HYKK TBCA PIK3IP1 ZC3H6 PHEX MAPKBP1 RAP2A RNF19A SLC66A3 SMAD2 DNAJB6 QTRT2 RAN TJP1 PTAFR BTF3L4 NUDT4 AGO3 NBPF9 ZSCAN29 CCDC97 B3GNT5 EIF3G HNRNPR TRMT10C CHD1L ZNF83 PAAF1 CEACAM19 SUDS3 SRSF11 CHML PRRT2 CRK TPM3 AMER1 FBLN2 SNRNP48 LGALS16 TIMELESS PRRG4 VPS26A TACR2 CDK1 BCLAF1 SLC6A13 PIK3R1 ELF5 FOS XBP1 TSACC NLRP2 PRSS23 INAFM1 NBPF14 EPB41L2 CHMP4B DICER1 SEC11C MYL6 PRRG3 EIF4EBP3 GPS2 LTB4R2 ANKRD40CL FICD ACIN1 OFD1 POLE3 MMP23B TOP2A PEX14 PMVK STRN4 ZNF513 SCNN1B MAP2K1 HSPA1B WDR70 S100PBP KPNA1 MRPS10 WDSUB1 SRSF3 TMEM191C CTTN HMGN5 ZNF813 PJA2 CTRC RASGEF1C CFAP126 MFAP1 HNRNPH2 LOC102724594 JCAD TOR1AIP2 SPOUT1 PITPNB MIA3 U2SURP NUDT1 MDM4 THUMPD3 SQLE TMEM39B MKI67 ZC3H18 ZNF768 CTSL TMX4 SELENOS BRD9 FNBP4 BECN1 KIF3C CCSER1 HMGN1 CHMP1B EBAG9 CFDP1 SLC2A1 PRP4K PRRC2B DYNC1LI1 CNOT12 RBM26 DDX21 INTS10 TAF7L FLII RIF1 H1-0 EOGT MIIP BDP1 HMGB1 CUL4B PAIP2 ST13 FAM177A1 INTS13 CCDC34 CHMP3 PSME3IP1 ARGLU1 ARLN NUDCD3 SRR NMT1 ITM2C CC2D2B DGAT2L6 AEBP2 PABPN1 C1orf52 PCBD2 HTATSF1 AK9 UBN1 CCNB2 NFE2L1 ZNF91 PARP1 RBM27 PPP1R7 RBMX2 RERE SNX3 ABHD2 PRRC2C DMD PSIP1 DYSF NDUFAF1 PIK3CD DDX18 ENPEP ARID3A HMGB2 TCERG1 BAZ2A FAM107B EIF4G1 CD74 ARL4C DNAJA1 MAN2C1 SBDS TSSK6 SLC2A3 CCDC138 NOB1 ZNF526 KCTD3 ZNF28 RALB CRYBG2 MMP14 OPN1SW TMEM52B DDX24 CALCOCO2 YBX3 RAPGEF2 ARMC9 SRPK1 CAND1 PCYT1A TIMP3 TUBB4B OSBPL8 PCGF6 HAT1 PUM3 WTIP NCOA4 RMDN1 BASP1 PSMC5 ATP5ME RALBP1 SEMA6D EXOC6B NUFIP1 SMS CLTRN COX18 NAXE CHD5 L3MBTL3 DNALI1 RAB11FIP1 TLN1 VPS53 RMDN3 FEZ2 PPP1R14A DHX15 ADSS1 EID3 LHFPL6 VHLL TLK1 MESD MACO1 CHD3 PSME1 VARS1 HSP90AA1 NAT10 DCTN1 ZBED8 CD2AP RBM44 PCF11 KCNE1 CCN1 TKT CLTC TGS1 FKBP8 ANKRD26 GATA2 ZNF565 SP100 ATP5PO GAREM2 YPEL5 ASCC3 PRPF40A PWP1 SCAND1 CHLSN EPB41L3 SETSIP BRD2 KIF3B HIP1R CTNNAL1 USP35 CCDC88C ZNF462 DDX42 RNF157 MTERF1 C17orf107 PHF23 SYF2 GPR3 PRORP IRF7 RP9 WAC RETREG1 OTUD6B WBP11 HSPA8 UPF3B REEP5 VAMP8 EZH2 FRMD6 REST EIF2S1 SAFB2 PLEKHG7 NOM1 RAB1A FOSB NET1 TMEM18 HSPD1 UBE2K ELOF1 NCOA3 CDKAL1 NSD3 GPATCH2 MPHOSPH10 MYBBP1A STRADA MAPK6 FDPS DDX6 REP15 RPL6 TMEM14C SET CD2BP2 CCT2 EHMT2 RCN1 CRB3 NACA SIL1 KIFBP FBXO4 TFDP1 HSD17B12 HCLS1 TRAP1 RPS4X PRPF6 DHX16 LYRM2 TUBA1A COTL1 STAB1 EGLN3 TARS1 EME1 GSPT1 SP6 XAGE2 USP8 ALOX15 PABPC1L SPAG7 BAMBI HMGXB4 GPX1 STC2 MEN1 KIF3A MYL12B CENPF ABCF1 RAP2B CDCA2 ARF6 ERP29 ADAMTS1 PPME1 BEX3 KRR1 MATCAP2 RTN4 TUBB2B PSEN1 KHDRBS1 TAF11 SNU13 ARHGAP45 RBBP6 AATF HSPA5 CRYBA1 ZFP36L1 TPD52 MED19 PBLD SCAF1 PRDM2 SUPT16H TUBA1C SUMO4 DYNC1I2 WNT7A QKI ZC2HC1B LBR MAPK8IP2 SRRM1 COX20 MNMIP1 MACF1 RPL41 TMTC3 PEG10 SEC63 CEP120 SUB1 BRD7 CCND1 HAPLN3 CDYL TMEM200B CWC27 TCEA1 C9orf152 COX6C ARHGAP11A ANK1 MAGI3 EIF2S3B KNL1 PHAX RNF168 DEK ATF3 RAD23A GBP3 BRWD3 SMARCA2 GATA3 SLK SAFB USP44 TACSTD2 EIF4E2 MATR3 NMD3 GOLM2 HNRNPA3 RPS14 ZNF567 RWDD1 PIP4K2B CDC37L1 ZSWIM9 UQCRB SNX24 TTC1 AURKA MYO6 ANP32B SH2D4A TXNDC2 HNRNPF ATF4 THOC1 SRPK2 NPM3 MORF4L1 LRCH3 FGF23 TMEM60 TNS2 TOMM20L ENPP5 GTF3C3 SCAF11 RTF1 DEPP1 TMCO1 CLSPN SSBP1 TSLIG3A HYPK ZNF518A TUBB6 MORF4L2 CWF19L1 CDKL2 SOX4 CACYBP ANKS1A TXNL4B CD101 IFT38 EPHX4 FBLN5 LARS1 FZD9 TUBA1B AJM1 PHACTR4 NUPR1 DLD GRAMD2A SNX14 SF1 C8orf76 SHTN1 TRIM15 POU5F2 MIER1 SESN1 RITA1 DPF3 WDR1 RRS1 RHOBTB2 ST14 NRSN1 AHNAK GADD45A PURG RRBP1 CEP55 BCAT1 CARMIL1 ADGRL2 ASPH POLR3D DNAJC21 PEX19 IZUMO4 GAL3ST1 RGMA RAD52 L1TD1 SLC25A18 NUCB2 DIABLO UFM1 DYNLL2 C1orf115 VIRMA SMC2 KCNS2 FGF16 NIPBL GPATCH11 IFT54 USO1 FYRD1 CIRSR TPT1 TMEM242 NARS1 SAMD14 HDIP1 KBTBD2 MAP7 DDX27 SUPT6H KCTD2 PHF8 RAD23B ASNS TSC22D1 SURF2 CATSPERG PGF SLMAP HSPB1 SNRPE ENOSF1 MTFR2 MYO10 DDX1 DCUN1D5 ERC1 RGS10 PCM1 DYNC1H1 TG PSMD7 BLOC1S6 S100A13 CD63 MCFD2 CSPP1 MED4 ZBTB17 GPR25 SLC25A17 MAGOHB PPP1R15B SETD7 NUCKS1 ATP5F1B BAZ1B PRPF38B ABCB4 TMEM81 RABEP1 NCR3LG1 CCNI NKAP UBXN1 COQ5 CFL2 RBM5 DNAJC2 RNF214 PUS7 RB1CC1 ZNFX1 TYW1 MRPS25 THOC2 EBPL DHX36 TRIM21 ZMAT2 PSPN PSMD6 UPF3A RIPK1 SGSM3 FUS SERBP1 ITSN2 WAPL PFDN1 LACC1 PAF1 PPP1R1C GSK3B JDP2 CCDC14 COPB1 HEXIM1 ZNF609 LRP2 PRKAR1A EIF3CL FAM133B HSPA4 EML6 TRA2B TAF15 APEX1 KCNJ13 IARS1 STS RAB13 GOPC VCP HSPA2 EIF5B YTHDC1 ABCF3 RICTOR NUCLEOLIN TNIP2 RBM34 MRPS5 ZBTB22 R3HCC1 UACA FBXL20 CMTM4 MCM3 NANOS1 GPR151 INCENP C12orf56 MISFA RPN1 CHD8 AKAP13 RBBP7 AGBL3 CDC40 CTR9 ZSCAN21 PHF14 CD53 TNNT1 DDX47 LSM14B GCNT2 APP CTDSPL2 CALHM2 ZBTB10 CSRP1 RBM17 COQ3 CLEC16A SNRPD1 MYO18A GDF11 AMOTL1 STRIP2 ZBTB7C MAP3K4 GAS2L1 EIF2AK4 DAAM1 SREK1IP1 CCDC82 LEP PPP1R15A FBL SUPT5H AKAP1 CTSV MRFAP1 GOLT1A STPG4 SHCBP1L PPID MYH9 AKAP12 MSH6 ARPP19 OLA1 ATP1A1 ITPKA FAU SNRPF SF3A3 NEDD9 MLH1 MTREX PSMA4 AHI1 PPIG WARS2 PCBP2 ATP5IF1 STAT3 ARHGAP30 CYP51A1 ARMC8 ZFC3H1 YJU2 MSN FAM209A LARP1B ZNF468 ZC3H15 NAP1L1 DDX3X ACTR6 UBE2Q2 NANOG NPIPA1 TMEM267 PPM1M GJA5 TRPM4 KCTD20 HMGCS1 KIF2A HERPUD2 ANAPC5 IL17C LARP1 SLC38A2 OSGIN2 TAX1BP1 RPAIN PHIP BIRC3 SENP6 RRP8 YBX1 RPS7 NDUFS5 CLINT1 EIF2B5 SRRM2 WDR55 RPS24 CSNK1A1 IPO8 GFM2 FLACC1 SHC4 TTC23L RPS6 IQGAP1 CDK11B CACNG1 ITSN1 LDHB PPFIBP2 FRAT2 PBDC1
